Paper: PMC9198747
Source: Rummagene, which extracts columns of genes from supplementary tables. Genes are given as human symbols even where the study used another organism, and not in the table's order.

Column: jpd-12-jpd213031-s006.xlsx-Sheet1-gene
Caption: MSA vs. controls. The complete list of MRM peptides and results are reported in **Supplementary Table 5**  Supplementary Table 5Univariate analysis of CSF MRM  Click here for additional data file
Genes (39): A2M AHSG AMBP APLP2 APOA1 APOD APOE APP AZGP1 C1QB C9 CFHR2 CHGA CHGB CLEC3B CLU CPE ENO1 FBLN1 GAPDH GSN LAMP2 LRG1 NCAM1 NELL2 NPTX1 NPTXR NRCAM OMG ORM1 PGK1 SCG2 SERPINA1 SERPINA3 SERPINA5 SERPING1 SST UCHL1 VGF

Column: jpd-12-jpd213031-s003.xlsx-transition_lists_for_final_quan-Protein_Gene; jpd-12-jpd213031-s004.xlsx-transition_lists_for_final_quan-Protein_Gene
Caption: or from previously published PD proteomics studies were selected for validation (protein list in **Supplementary Table 2**)  Supplementary Table 2Candidates list for MRM measurement  Click here for additional data file
Genes (44): A2M AHSG AMBP APLP2 APOA1 APOD APOE APP AZGP1 BCKDK C1QB C9 CFHR2 CHGA CHGB CLEC3B CLU CPE CYCS ENO1 FBLN1 GAPDH GPNMB GSN HPD IGFBP6 LAMP2 LRG1 NCAM1 NELL2 NPTX1 NPTXR NRCAM OMG ORM1 PGK1 SCG2 SERPINA1 SERPINA3 SERPINA5 SERPING1 SST UCHL1 VGF

Column: jpd-12-jpd213031.nxml--Candidate
Caption: patterns of neuropeptide related deficits distinct from immune activation markers. This is apparent in **Table 4**  CSF proteins significantly altered in MRM assays in parkinsonian disorders and PD subgroupsAPOEAPPAPLP2VGFCHGBCHGASCG2SSTCPESCG5LRG1CFHR2SERPINA1C9NELL2NPTX1NPTXRNRCAMOMGFBLN1CLU
Genes (23): ACTA2 ANXA1 APLP2 APOE APP C9 CFHR2 CHGA CHGB FGFR2 FN1 LRG1 NELL2 NPTX1 NPTXR POTEE PSAP RREB1 SCG2 SERPINA1 SST THY1 VGF

Column: jpd-12-jpd213031.nxml--GENE
Genes (21): APLP2 APOE APP C9 CFHR2 CHGA CHGB CLU CPE FBLN1 LRG1 NELL2 NPTX1 NPTXR NRCAM OMG SCG2 SCG5 SERPINA1 SST VGF

Column: jpd-12-jpd213031-s002.xlsx-Sheet1-gene
Caption: performed, and fold changes and p values for all detected proteins are shown in **Supplementary Table 1**  Supplementary Table 1Univariate analysis of CSF profiling  Click here for additional data file
Genes (285): A1BG A2M ACTA2 ACTB ACTBL2 AFM AGA AGT AHSG ALB ALCAM ALDOA ALDOC AMBP ANXA1 APCS APLP1 APLP2 APOA1 APOA2 APOA4 APOC1 APOC2 APOC3 APOD APOE APOH APP ATP6AP1 AZGP1 B2M B4GAT1 BASP1 BCAN BCL2A1 BNC2 BRCC3 BTD C16orf89 C1QA C1QB C1QC C1R C1S C2 C3 C4A C4B C5 C6 C7 C8A C8B C9 CA1 CA2 CA3 CACNA2D1 CADM1 CADM3 CADM4 CALR CCDC126 CD14 CD44 CD55 CD59 CDH13 CDH2 CFB CFD CFH CFHR1 CFI CGREF1 CHGA CHGB CHI3L1 CHL1 CLEC3B CLSTN1 CLU CNDP1 CNTN1 CNTN2 COL6A1 CP CPE CPQ CRTAC1 CSF1 CSF1R CSN2 CST3 CTSD CTSL CUTA DAG1 DBI DKK3 ECM1 ECRG4 EFEMP1 ENDOD1 ENO2 ENPP2 EPDR1 EPHA4 ETFBKMT F12 F2 FAM3C FBLN1 FGA FGB FGFR2 FGG FN1 FUCA2 GAPDH GC GM2A GOT1 GPX3 GSN HBA1 HBB HBD HBG1 HBZ HMGB1 HP HPR HPX HRG ICOSLG IGF2 IGFALS IGFBP2 IGFBP4 IGFBP5 IGFBP6 IGFBP7 IGLL5 ISLR ITIH1 ITIH2 ITIH4 KIF13B KLK6 KNG1 LAMP2 LDHA LDHAL6A LDHB LDHC LGALS3BP LMAN2 LRG1 LSAMP LUM LY6H LYZ MASP1 MB MCAM MDH1 MEGF10 METTL18 MMP2 MOG MT3 NBL1 NCAM1 NCAM2 NCAN NEGR1 NELL2 NEO1 NICOL1 NPC2 NPDC1 NPPC NPTX1 NPTXR NPY NRCAM NRXN1 NRXN2 NRXN3 NTM NTRK2 NUBP1 OGN OMG OPCML ORM1 ORM2 PAM PARK7 PCOLCE PCSK1N PEBP1 PEBP4 PENK PFN1 PGLYRP2 PGPEP1 PI16 PIK3IP1 PKM PLG PLGLB1 PLTP PON1 POTEE PPIA PRDX2 PRNP PROS1 PSAP PTGDS PZP QPCT RARRES2 RBP4 RNASE1 RNASET2 RPS27A RREB1 RSAD2 RTN4RL2 SAA4 SCG2 SCG3 SCG5 SCRG1 SELENBP1 SEMA7A SERPINA1 SERPINA2 SERPINA3 SERPINA4 SERPINA6 SERPINA7 SERPINC1 SERPIND1 SERPINF1 SERPINF2 SERPING1 SERPINI1 SEZ6 SEZ6L SEZ6L2 SHISA5 SIRPA SNAPC3 SNX21 SOD1 SOD3 SPARC SPARCL1 SPINK6 SPOCK1 SPOCK2 SPP1 SST STAC3 STK35 TF TGFBI TGOLN2 THY1 TIMP1 TIMP2 TMSB4X TPI1 TTR UBA52 VGF VSIG4 VSTM2A VSTM2B VTN WFDC2
